Paper: PMC8939143
Gene lists read by software from the paper's tables and supplementary files (Rummagene). Names were converted to human gene symbols, whatever the organism studied; row order is not kept.

Column: 12885_2022_Article_9281.nxml--Gene_Symbol
Caption: genes of the DEMs, then the cytoHubba plug-in was used to screen the top **3**  Top 30 Hub genes of the DEMs in the PPI Network Ranked by MCCARIH2HACE1UBE2R2UBE2BUBE2Q2SH3RF1UBE2Q1RLIMUBAC1UBR2
Genes (10): ATG7 BTRC CCNF CUL3 FBXL5 FBXO9 KLHL11 NEDD4 SKP1 SMURF2

Column: 12885_2022_Article_9281.nxml--Gene_Symbol_1
Caption: genes of the DEMs, then the cytoHubba plug-in was used to screen the top **3**  Top 30 Hub genes of the DEMs in the PPI Network Ranked by MCCARIH2HACE1UBE2R2UBE2BUBE2Q2SH3RF1UBE2Q1RLIMUBAC1UBR2
Genes (10): ASB7 FBXO30 ITCH KBTBD7 KLHL3 KLHL42 SPSB1 TRAF7 TRIM71 UBE2K

Column: 12885_2022_Article_9281.nxml--Gene_Symbol_2
Caption: genes of the DEMs, then the cytoHubba plug-in was used to screen the top **3**  Top 30 Hub genes of the DEMs in the PPI Network Ranked by MCCARIH2HACE1UBE2R2UBE2BUBE2Q2SH3RF1UBE2Q1RLIMUBAC1UBR2
Genes (10): ARIH2 HACE1 RLIM SH3RF1 UBAC1 UBE2B UBE2Q1 UBE2Q2 UBE2R2 UBR2
